Paper: PMC12765000
Source: Rummagene, which extracts columns of genes from supplementary tables. Genes are given as human symbols even where the study used another organism, and not in the table's order.

Column: 41598_2025_29025_MOESM1_ESM.docx-2-Gene
Genes (6): CASP3 CAT GAPDH IL6 SOD1 SOD2
